Paper: PMC9582754 (part 1 of 2)
Source: Rummagene, which extracts columns of genes from supplementary tables. Genes are given as human symbols even where the study used another organism, and not in the table's order.

Column: Table1.XLSX-ISL_targets-Unnamed_2
Caption: Click here for additional data file
Genes (31): NCOA2, HSP90AB1, TYR, SLC2A1, PKIA, PIM1, GSK3B, PTGS1, CDK2, F11R, PTGS2, PPARG, MAOB, PIK3CG, MT2A, GABBR1, AR, SELE, FOS, ESR2, VCAM1, ADRB2, NOS2, JAK2, HSP90AA1, CCNA2, ESR1, MAPK14, DPEP1, CA2, BAX

Column: Table1.XLSX-Gastrointestinal_disease_target-Unnamed_1
Caption: Click here for additional data file
Genes (1109): SDC2, ANGPT1, BMP6, OPTN, FERMT1, PILRA, BACH1, TACR1, RNF40, ACP3, KLKB1, HAVCR2, STAT1, EZR, ADORA3, SDC1, CBFA2T2, STK24, BTLA, IL27, GPX2, LCN2, RAG2, MAP3K7, BIRC2, CLCN5, KDM2B, CDX2, IFIH1, PGLYRP3, CXCL10, MMP13, IFNG, DDX53, MYO1D, RAMP1, TRPM8, IFNGR1, NOS3, GSTT1, POLA1, SLC3A2, TIMP3, CAPN2, PKM, VCAM1, CXCR1, IFITM3, ATF3, CALCA, CLDN3, RFXAP, CASP3, ATN1, MMP2, MET, IQGAP2, CASP1, CCL2, SDC4, S100B, ROBO3, TGFB1, ICAM1, OGA, MIF, GNAI1, AGTR2, PRKCI, BRAF, RELA, IL38, RET, ATF6, GPR183, SATB2, MLH1, STING1, PARP1, FOS, CERS6, GCG, EBNA1BP2, VNN1, MMP10, OCLN, TFF3, MACF1, MAP3K5, RPAIN, SNX10, METTL9, TYROBP, BCL2, SPHK1, ASAP2, SGPP2, PTPN2, PRDX4, HYAL2, FNDC4, NHERF1, TRIM23, CD177, PIR, UCN, PMP22, TH, ADM, ELK3, ITGAE, RTEL1, PPARG, TNFRSF1B, RBM45, TOLLIP, PEBP1, WAS, CDH11, CCL8, XPNPEP1, TIMP1, C5AR1, LANCL1, GORASP1, PLA2G10, SFRP1, PIK3R1, CCR3, CA2, C5, PI3, PLS1, TNF, RPS19, VPS4B, EGF, PIK3CG, JUN, ELK4, CLDN2, IDO1, MEFV, IL37, SKIC3, PSAT1, CTNNB1, CRK, GNAI3, RPGR, CD59, SCAF11, GPR15, NR2F6, CNTN3, SPZ1, FPR2, IL11, ACAD8, WDR13, ITGA5, LRRK2, WDR7, SMAD4, PMEL, PLD2, LY86, ACAT1, EBI3, ATG9A, RPS6KB1, ANXA5, CEBPB, LYZ, COL2A1, CHRNA4, REG3A, CRNKL1, OR10A4, PGGT1B, KNG1, CH25H, CTSS, CRH, IL5, CCDC80, CYBB, LGALS1, DPP4, TWIST1, GIT2, RIGI, ANO1, PTK2B, CCL7, ALOX12, TPSG1, RUNX2, TRAF3, CCDC88B, SORBS1, NTS, SLCO6A1, CAMK4, ADO, TNFSF4, CRYAB, FPR1, SNCA, CD274, BMP7, MAP2K7, CD69, ASPRV1, SPESP1, SGPP1, OAS3, RGN, GPR35, DUOXA2, IL1B, PLA2G1B, PRDM1, STEAP4, CST3, MMP28, PROS1, ABCB1, NT5E, TMEM258, IFNGR2, GUCA2A, FUBP1, AREG, FGL2, MT-CO1, FAAH, SLC9A2, PAPOLA, AKT1, MTPAP, S100A9, NR3C1, GIMAP5, MUC1, SHANK3, CRYGD, TNFRSF18, FOXO3, MLN, TFF1, PAEP, NOD1, IFRD2, ARSA, S100A10, TFF2, NRP1, ZFP36, CXCL5, GATA3, EFTUD2, KIT, S100A12, APP, SGMS2, MSC, ZBP1, PTGDS, IL7, IL18R1, FBXW7, TERF2IP, VTCN1, B2M, LRG1, HTR7, RNF5, DEFA1B, ANK1, NLRP3, RAB32, NRG4, LTB4R, HPS6, XIAP, NTRK2, PPP1R8, APC2, MUC17, KRAS, PRSS8, MLKL, ITGAM, MMP9, ZAP70, ASCL2, ATP5F1D, SELENOP, NDRG1, CYP7B1, TEK, F3, UCN2, PRDX1, SPP1, IRGM, HLA-DRB1, SMARCA4, MADCAM1, FLT1, S100A1, FASLG, BTG1, SOCS3, OSM, MAPK14, CCL28, FST, FGF19, ISG20, IL2RA, IL17D, PTGES, GLI1, SOX12, IGF1, AKAP13, PLAG1, PRKCQ, REG4, PTCH1, VIPR1, SELL, RETNLB, MEP1A, IKBKG, BBC3, TLR3, EPAS1, PTPA, IL10RB, AQP9, UPF1, TNFAIP3, GUCA2B, FURIN, BSG, POSTN, FUT3, RTL1, TNFRSF1A, ARHGEF28, PTGER4, COL11A2, BTK, ADAMTS18, RARRES2, SGK1, SLC15A3, CD40LG, TNFRSF25, IL17F, GNE, IFI44, IRAK1, ASZ1, ACP1, TFAM, ATM, SLC15A1, PIMREG, F5, METTL3, GAS6, CCL5, CRHR1, DEFA1, CLCN2, SIRT5, TP63, KDM4A, MAT1A, TNFSF8, HSP90AA1, NDFIP1, CD44, TNIP2, ASAP3, NOD2, COMP, HSPD1, IL12B, PPM1D, KL, ADGRB1, SLC25A20, RORA, MAP6, SMAD5, MSMP, CRTC1, STAT4, CDK9, CD14, TMPRSS6, ENPP2, CYP27B1, CARD9, CRX, PLP1, FFAR1, BACH2, TNFRSF8, CDH17, SERPINB6, HPGD, NAMPT, IFNA13, BAG1, KLF4, LCT, STX2, FN1, THY1, RSPO1, PCGF2, IL32, RETN, ADRB3, SIRT1, POLDIP2, PIGR, GUCY2C, IL1R1, NLRP1, SOCS2, REG3G, EDNRA, GHRL, TBC1D9, PHEX, FBN1, COMMD1, TNFRSF4, NFE2L2, MGP, IRF5, RAB8A, RABEPK, TRPA1, DDC, TMEM201, TSLP, BECN1, IL1RN, GPER1, CHI3L1, JAK3, HDAC6, ALOX15, ITIH1, GPR65, ACE2, RO60, OPA1, SMOX, TAOK1, TACR2, MUC13, DSG2, MPRIP, PTPRH, TLR8, PLA2G4A, RFX5, MBL2, CALML3, IL4, MUC5AC, BANP, IL22RA1, EPHB1, CXCL8, CD83, STK38, CSF1, ANXA1, EPHB2, IL36R, LRBA, CD1D, NTN1, CD52, CSF3R, CLEC7A, NCF4, PLCG1, RASGRP1, IRF1, MARCKS, ELMO1, KDR, ADAM17, RORC, RHBDF2, RSPO2, TLR2, FFAR2, PPARGC1A, MMP14, NR2C2, IL16, NFIL3, NFKBIZ, TNFSF14, VEGFA, CD28, BPI, NFKB1, GAL, IL1A, HDAC2, PSAP, CCKBR, SHROOM4, GLP2R, CSF2, SKIC2, PSMB9, PYCR1, PTBP1, CCL25, PDE4B, CAMP, EPO, KLK5, SOD1, COTL1, ARMH1, CEBPD, PRKCD, DEFB4B, DAPK1, DNMT1, MAPKAPK2, PRDX6, IL21, G6PC3, SETMAR, IKBKB, F11R, IGF1R, ERAP1, MTOR, CYBC1, FLT4, CAP1, ORMDL3, KSR1, VIP, CSF1R, TSPO, MUC3A, PSME3, CHST4, IDH2, HSPB1, ESR2, TNFAIP8, CIITA, CD55, PTS, PPP3R1, ERBB4, ASH1L, CDH1, TNFSF15, CCN4, PDCD1, CNR2, DSC1, JARID2, IL21R, NR5A2, RFXANK, BDNF, CUEDC2, CEACAM20, CASR, MUC5B, RBM3, TET2, CLDN18, ICOS, BMI1, PIK3CB, LEF1, DUSP2, SAA2, LAPTM4B, NRGN, CX3CR1, IL13, CHMP5, REN, JUNB, ETS2, MAPK3, SLC33A1, NFKBIA, MRC1, SLC44A4, UNC5B, SLC6A2, AGFG1, SND1, DEFB4A, S100A4, LIMK2, ARHGEF2, RSPO3, ASCC2, HLA-DQB1, GSTM1, HDAC3, RAG1, MT-CO2, RPSA, CTLA4, PON1, CAST, REG1A, CHEK2, GABPA, IL9R, DECR1, MYD88, MLC1, TP53, ADIPOQ, PSMB8, SOD2, ALPK1, GPRC5A, SETD2, KLK3, CXCR4, FOXO4, PRMT5, PIK3CD, BID, CUX1, SMUG1, ALB, ADA, LGALS2, STAT6, YAP1, DUOX2, SPARC, FOXP1, PPP1R15A, TNFRSF12A, AZIN2, DDX3X, RP9, XBP1, ELANE, LGALS3, NCOA3, SART3, CLEC4D, CHRM3, IFNA1, POPDC1, ATG16L1, LTA, CWC22, SGPL1, RABGEF1, AHR, CASP8, GPIHBP1, LAYN, AIMP2, TTR, NLRP12, CCND1, SYNE1, ATG5, NLRX1, PC, FADD, CERS2, BCL10, LPA, DMBT1, SFTPD, EFNA5, MEGF8, CEACAM5, SLC26A3, NOX4, IL22RA2, PAK2, SLC9A1, CD101, MRTFA, CYLD, PTEN, NTSR1, KLRG1, NLRP6, CD40, VTA1, ODC1, IL9, PTAFR, TFIP11, ASRGL1, PTGS2, PPARD, TNK2, PLA2G6, IRF4, IRAK3, ACSBG1, WNK1, INAVA, TLR5, IL12A, HAMP, MBTPS1, TRAF6, FOXE1, IL33, ELF3, ZMPSTE24, SOS1, LYPD8, PHB1, EZH2, MAPK1, LPIN1, TLR6, BCL3, UHRF1, BATF2, PEPD, IL6, MAP3K8, SELPLG, MYH2, MFSD2A, NFAT5, SCLT1, SOCS1, IL18BP, CXCL3, PRX, NR1I2, F9, IL17RA, CEACAM6, MMP7, DUSP6, FES, CRISP2, ITIH2, ADIPOR1, MTNR1B, GPX1, CERK, ST14, LMNA, STAT5B, LINGO2, PDAP1, MYLK3, SMG1, GADL1, PYCARD, HNF4A, MRPS30, CCR5, PLA2G2A, CTF1, IFNAR1, GPT, PTPRT, SYK, JUND, STAT5A, TLR4, TSC22D3, CSPG4, FAS, NQO1, ASAH1, IRF8, DEFB1, RNF19A, PTPRS, NAA10, F2R, HSPH1, GSTO1, RIPK2, TXN, CRLS1, FFAR4, NFKB2, SEMA6A, TBC1D24, IL19, TNFRSF14, KLF5, ATF4, IL13RA2, AHSA1, TNFAIP6, TST, NPEPPS, PLAU, YWHAZ, BIN1, DAB2, IER3, RASA1, GALM, CYP4B1, EGLN3, SLPI, RIPK1, PDC, NCF1, CLDN5, GART, THBS1, ITGAV, IGFBP3, MPO, HMOX1, MYDGF, PTPN22, IL17REL, DSC2, CHST15, IL10RA, PRKAB1, HP, PSMD10, RAP1A, GSTA4, DHX9, CCR9, CXCR2, PRSS55, PAK1, WARS1, RIPK3, PDCD4, IL22, SLC9A3, STK11, ILK, GNAI2, DUSP1, SMAD3, CCL11, EMILIN1, CLDN4, DSC3, LRRC32, PIK3CA, ZMIZ1, LRPPRC, BIRC3, CCL22, CLDN7, SIGLEC1, MYLK, ISYNA1, CCR2, CCR6, ACE, TREM1, CEACAM1, FCGR2A, FTH1, FSTL1, NLRC4, PACS2, TNFSF10, RELN, LGALS14, PRTN3, LINC02210-CRHR1, IL25, HCRT, ERN1, DCAF1, ARRB1, HSPA4, EGFR, CARMIL2, FDPS, HLA-B, HAVCR1, PLB1, SIGIRR, CHUK, CSF3, BRD4, GAB3, USP8, SERPINE1, TUSC2, CLOCK, ALPL, SLC7A5, ENTPD1, CORT, BRCA1, HGF, CLDN1, CCL20, SRA1, F2RL1, RUNX3, HPS1, TFRC, ZNF148, NOX1, PTGS1, CRHR2, LTB4R2, TAC1, TLR9, IFNL2, LTB, PSMD7, ALOX5, RAC1, EGLN1, ITIH3, CXCL12, MPZ, HTRA2, NR4A1, CXCL9, HCAR2, ARRB2, TRPM6, TLR7, PLD1, HSP90B1, NOTCH1, ITGB1, SCAF1, S100A8, HPRT1, ACTB, CCR1, NOS2, PRKAA2, ABCG5, ITGA1, P2RX7, STAT3, PDZK1, APLN, LRRC4, DCC, IL2, MUC2, PRKAA1, LONP1, SELENOS, AICDA, BATF, MMP19, CXCL1, CCL21, C1orf52, NFATC2, LNPEP, CASP10, TRAF5, SEMA3E, SLC52A1, SOX2, GDF11, AGTR1, INPP5D, HACD1, LEP, C19orf33, IL17A, MTHFR, CPT1B, B4GALT7, RBPJ, NGF, IL18, IL10, IL23R, ITGAX, MAPK9, SMPD1, SFRP2, TRAP1, CYGB, GPBAR1, LTBR, FGF2, SYT1, FOXP3, H2AX, MT2A, PPARA, PERCC1, EXOSC3, MALT1, DCLRE1C, SIRT6, CAT, STS, DCLK1, BTNL2, PIM1, CALR, MTFMT, TRIM33, IL15, RPS6KA3, PRSS16, TRIM27, FAM3D, CLDN8, TAT, CSRP3, GRAP2, GSTP1, MGMT, GH1, AGT, MMRN1, ERGIC2, ASAP1, SRC, VDR, APOA4, MSH2, SMAD7, TPX2, PANX1, SPIC, IL6ST, DUSP10, PTPN11, CRLF1, SAA1, ESRP1, CFTR, EGLN2, IL4R, P2RX5, SPINK1, PLAAT4, POTEF, KRT8, IL23A, CIAO2A, COMMD10, MYO9B, SI, ZEB1, NTRK1, ALPG, CTNNBL1, CCR10, CT55, ERCC4, HPS4, TM7SF2, TRPV1, HIF1A, FOSB, GRN, AGER, GSTK1, TRPV4, MAPK8, HPGDS, NR0B1, SELP, FGF7, CHGA, CDC42, HMGB1, CBFA2T3, CXCR3, HSPA14, INSL5, GUSB, GPR4, MYLK2

Column: Table1.XLSX-Gastrointestinal_disease_target-Unnamed_4
Caption: Click here for additional data file
Genes (619): SPARC, F11, PCNA, GSTT1, ACAT1, NDC1, ABCC8, JPT1, UGDH, TCF3, STX1A, PIK3CD, OCA2, DES, KCNH1, BRS3, MLYCD, IL1B, PRKAA1, TNFRSF11B, ATP12A, CEACAM1, USE1, CCHCR1, MPI, CFHR1, PDCD1, UGT1A4, NAGS, WNT2B, ICOS, CLCNKB, VIP, IRAK1, CPB1, ACKR3, CES1, PODXL, RECQL4, POLG, ALG3, SLC22A1, FAAH, CDK5R1, CYP27A1, BTBD8, UGT1A7, LPAR2, AP1S1, EDNRB, CDA, IL6, BDNF, IL10, ZAP70, MRGPRX1, ANGPT1, GNS, CD248, CD40LG, IL1RN, AQP7, NBN, UGT1A8, IL33R, CYP3A4, LPAR3, UGT1A6, RPSA, CDAN1, FBXO3, WASHC1, SERPINA5, ACADM, TOP2A, UBE2Z, KCNQ5, RNPC3, GUCA2B, PIK3CG, MSH3, AKR1D1, KCNJ11, HNF4A, C5, DSTN, AQP4, CD14, CYP2C9, SEMA3D, HADH, SRP54, CYP1A2, FAP, GUCY2C, HIF1A, SLC26A4, PRKAA2, MS4A1, DHDDS, LCT, RAG1, CASR, IL11, IL17A, DBH, DSP, THBS1, STAT4, MYD88, ACAD8, TNF, AK2, NMS, CYP7B1, OPRK1, TMED10, SCNN1B, MT1E, ST8SIA4, IFNGR1, TPI1, ALG8, LEPR, ALB, RAPGEF3, ABO, PLVAP, SLC19A2, PRKN, IL4, DNAJC6, CPOX, RGN, HLA-B, AQP5, PMM2, TLR4, RNF2, CLDN4, RRM2B, TJP1, STX2, UGT2B7, EPB41L4B, MUC1, DTL, MYO5B, AQP9, HP, ARHGEF2, XRCC1, NOS2, NR2C2, CYP7A1, NUP42, HEXB, CLDN7, CDKN1B, CYLD, BCHE, NCKAP1, SPP1, IKBKE, ETFA, ZIC3, SAR1B, ADAM10, ADRA2B, AIM2, CFHR3, PIK3CA, ATP8B1, VCL, LIPA, SPTLC2, AGA, TPH2, SPI1, SDCBP2, CDK4, CRYL1, TLR3, PIK3CB, NRAS, ARHGEF1, TXNRD2, ELP1, NAGLU, APOE, PIK3R1, TNFSF12, DPYD, LCK, TSPAN2, CD79B, C1QL1, ADCY6, HNF1A, GLP1R, NEUROG3, OXA1L, AIRE, GPT, SH2D3C, CALCA, EGFR, IL22, HAMP, MT-CO2, PGLYRP1, OPRM1, SLC12A1, CLDN5, RABEPK, TRH, CEACAM5, C1QA, STAR, MOS, CSF3, DNMT3B, AKT1, AQP2, UCHL1, MUC4, SP110, PTPRF, TNMD, TTC7A, UCP2, MAP3K7, MAMLD1, TLR5, TP63, OPLAH, RFX6, PRNP, FGF19, ANTXR2, FIGNL1, F2RL1, KLHL1, IL2RB, LRRK2, GLUD1, CDKN2B, CD69, MVK, FUT2, PRM3, SLC9A8, PSMD7, FBXW10, CHPT1, TMEM245, KTN1, LGALS3, STAT1, PTGES3, ALDOB, PINK1, OXER1, CPB2, CDT1, NPS, MAPK1, HSD3B7, LRRC8A, TNFSF12-TNFSF13, TBXAS1, CAV2, BGLAP, MCM6, COPA, SLC35A2, CDKN1A, GPR39, NTS, ZGLP1, SARS1, IL9, LTF, FLT1, AVP, NOX1, ARHGAP42, LRP5, INSRR, MARCHF1, SULT2A1, CNTN3, GNB3, CR2, ABCG2, KLK4, AQP8, SLC9A3, KLK11, ADGRV1, ALAD, CRH, VPS13B, FBP1, CFTR, EDN3, MRGPRX3, PER2, GPR42, CCR3, SUGCT, PRKCD, SI, IL33, SERPINE1, CES2, AK6, EHMT1, SEMA3C, CLDN2, CFH, IDS, JAK3, PTCRA, NCAM1, OCLN, ERBB3, CDK9, LEP, TAC1, ARX, PIGT, KCNJ1, UCP1, CA5A, ACTG2, HYOU1, TLK2, HGSNAT, AQP1, SCT, NRTN, IL21, TYMS, CD55, MPV17, SAA2, CD3D, AMELX, CYP11B2, NAA25, CDK2AP1, COMT, KIF1B, UMPS, LYZ, SMARCD2, NMNAT1, TAPBP, FOS, CD19, PITX1, MRGPRX4, SRGN, HMGCS2, SGSH, RRAS, SHBG, IKBKG, CXCL11, GPR151, CPT1A, HMGCL, NHERF1, TM7SF2, GFI1, TCN2, WDR18, DHFR, SCNN1G, TACR1, UGT1A10, RAG2, HLA-DQB1, CLDN1, SYP, WNT1, GDNF, NT5C1A, PCSK1, CD274, KRAS, IFNA2, STX3, PYY, GDE1, KDR, NPHS1, ODC1, CDKN2A, GLA, SLC25A13, WAS, TEX10, CELA3B, TYMP, LYST, SCNN1A, FGFR4, TNFRSF12A, KRT8, CPE, FUT1, STAT3, CXCL8, TCIRG1, EMP1, SLC2A1, DBP, TMPRSS15, RNF168, SLC39A4, NHLRC2, H6PD, TGM2, HMBS, ADRM1, GPRC6A, RET, ADA, ADRA1A, DDT, ST8SIA2, LGR6, CD79A, BTK, ETHE1, SLC26A3, SLC46A1, ATP7A, NTN5, SLC12A3, SLC51B, MME, ABL1, PHKB, SYCE1L, NOD2, NR3C2, POLA1, SERPINA1, MEFV, IKZF1, CYP2C19, DNASE1L3, NAXD, MLIP, DEFB4B, DDC, SSTR4, VPS13C, SLC17A5, MMP9, GCG, GUCA2A, ANKS1B, PRKAB1, DCLRE1C, RAN, TBCA, HTR3E, INS, EFL1, CYP2D6, MTM1, NNT, MEN1, TRPV1, TNFRSF1A, ATP4A, PTGS2, EDNRA, TRMO, CTLA4, AVPR2, PERCC1, SETD1B, ACSF3, SLC5A1, S100A12, GAST, CBLIF, B2M, CAV1, GALT, SLC26A2, SPINT2, RIPK1, KALRN, C1R, IL1A, CRP, CDX2, CORT, SST, SARS2, EPO, MTHFR, TGFB1, SERPINB2, OR2AG1, HTRA2, SKIC2, CDKN2C, SAA1, TAB3, TNFRSF13B, HLA-DQA1, SLC12A4, TPH1, ABCB11, MILR1, TLR8, ARMH1, BRAF, MRAP, SCN9A, ADAMTS13, SLC6A4, SELENBP1, SNCA, TMEM94, SERPING1, IL7R, NR1I2, ERBB2, STIM1, BLNK, NAPSA, TREH, IL2, SLC10A2, TOP1, BLM, UGT1A9, ANO1, MBL2, IFNG, SETD1A, KIT, KLB, UBAC1, FOXP3, AZI2, PEA15, NBEAL1, MC2R, IL2RG, ACOT8, F12, MARCHF5, TP53, CYP2A6, UGT1A1, ABCB1, GINS1, SLC7A7, ABCB4, C5AR1, PTPRC, MPO, GNAS, MPHOSPH6, EBNA1BP2, HTR4, SUMF2, IGF1, GSN, FHL5, EPCAM, NPR3, NHS, FBXW10B, TPT1, DGAT1, NAP1L1, TFF3, ADAM17, FZD4, PARK7, ABCC2, IGLL1, SLCO1B1, MPZ, LANCL1, TNFRSF13C, NLRP12, TTR, SCN11A, CARMIL2, TSHR, ACTB, NCF4, GLB1, INTS1, RNF31, ECE1, BTD, CHGA, PRSS57, HTR3A, GUSB, ELANE, VEGFA, MGME1, DEFB4A, AQP3, CXCR6, SAT1

Column: Table1.XLSX-Gastrointestinal_disease_target-Unnamed_7
Caption: Click here for additional data file
Genes (85): IL10, FOS, FOXP3, IL4, DEFB1, IFNG, CASP8, IFNA1, KLRK1, KLRC4-KLRK1, TSC2, MMP1, IL6, SLC9A6, MAPK14, FADD, DUSP1, TACR1, MPO, FES, JUNB, JUN, AHSA1, SPARC, CD40LG, ICOS, CFH, LYZ, RNF19A, SMAD3, JUND, BECN1, SPI1, TGFB2, CAMKK2, TNFSF15, EGLN1, NFATC1, ALB, IFNA13, IL11, TLR4, ST8SIA2, IL17D, LTF, ZYX, TIMP1, SYVN1, HSPA5, CRK, TNC, NOD2, TLR2, CXCL1, STAT5A, RIPK3, IL1B, AGER, LRRC32, SLC38A5, CPB2, IL15, GCG, STAT5B, PLA2G4A, IL22, POLDIP2, ICAM1, MAPK1, CXCL8, COL3A1, SERPINE1, GRAP2, RFXANK, TAC1, AIMP2, FDPS, MMP9, GLP2R, HAMP, ALOX15, CST2, XBP1, CD79B, FOSB

Column: Table1.XLSX-Gastrointestinal_disease_target-Unnamed_10
Caption: Click here for additional data file
Genes (280): TFRC, IL22, CDX2, FAS, PTGDR2, MT-CO2, ARG1, STAT1, LGALS1, SIRT2, CYP2C19, TERT, SST, FOS, IL1B, PRKCD, HBA1, PITX1, NOXO1, CDK2AP2, MIP, CASP1, LILRB1, GNE, MUC5AC, SUB1, DUOX1, LCT, A4GNT, SOX9, S100A8, NFKB2, LRPPRC, MADCAM1, CYP3A4, SHH, RBM45, HNF4A, SERPINB2, STAT3, FTL, KRAS, IL18, SELE, PTGS2, TXN, ATP4B, IL1A, CAV1, LYZ, KCNQ1, MUC16, RPP14, PDX1, PRTN3, DMBT1, GTF2H4, EGFR, IREB2, RB1, DEFB1, PTGDS, ABL1, CHIT1, BAG1, PTGS1, REM1, CDH1, HGF, ATP12A, LIF, RNF43, IL27, IL12A, HPGDS, SMUG1, MUC1, TNF, JUN, TP53INP1, CD14, IL10, MMP3, HMOX1, TGFB1, MMP2, SETD2, ELMO1, G3BP2, PSCA, FCER2, IL33, ADGRL1, MAPK3, IL32, IL23A, POU5F1B, CCL2, CD69, MMP7, IL15, EBI3, RTL10, NOX1, TNFRSF1A, ABCB6, TFF1, HSPA5, AGT, CD177, VTCN1, FCGR3A, BMAL1, S100A2, CCKBR, CCL20, ATP4A, TLR4, NOS2, KLF5, CSF2, FLT4, POLR1H, NT5E, SF3B6, IL11, ADGRL2, APEX1, CDKN2A, JUNB, UCN, RIPK1, TFF2, CLASP1, CXCL10, TBC1D9, NR0B2, HLA-DRB1, PPARG, MBD3, LEP, CHST2, VEGFA, IGH, ODC1, BMI1, TLR2, FKBP4, CYP2C9, SIGLEC8, PSIP1, KRT20, IL6ST, SELL, CRH, SMOX, MBL2, CYBA, TSLP, CBLIF, AFP, ICAM1, PTPRZ1, FUT2, MLH1, CD274, ACE, AICDA, TP53, NOD1, DEFA5, JUND, IL4, NFKB1, CDH26, CXCR5, SPART, HDGF, IL12B, HIF1A, LAMA1, CD44, HLA-DPB1, CD46, CXCL8, BCL10, GRN, IL21, SOCS3, FOSB, ARID1A, HSPD1, DEFB103B, GHRH, CTNNB1, LTBR, SKIC2, IL6, TGM2, S100A9, DEFB4B, CCL5, FUT4, MDH2, DECR1, REG4, VDR, SPP1, MPO, DEFB4A, GHRL, LGR5, ATN1, HLA-DPA1, VEGFD, TRAF1, CACNA1E, POU5F1, FUT3, MMP9, CDX1, FCGR3B, PLCE1, SOD2, LAMTOR2, FOXP3, IL17D, PROM1, RASGRP1, NOD2, DUOX2, CD19, COMMD3-BMI1, IFNG, SLPI, ABCC1, MSH2, MMP10, IL1RN, L1TD1, SKIC3, CHIA, GAST, ABCB1, ENTPD1, MYDGF, CASP10, MDM2, ANXA1, HSPA14, ADAM9, NFKBIA, SMO, GATA6, RETN, UGT1A6, SERPINE1, ADIPOQ, GKN1, IRF4, IL7, CLIP4, PRDX3, IL17A, LRBA, CCR6, ITGAX, FASLG, IL18R1, GKN2, KCNH2, CAT, MSC, KITLG, CAPG, TLR9, NFE2L2, KDM1A, TIPE2, RABEP2

Column: Table1.XLSX-Gastrointestinal_disease_target-Unnamed_13
Caption: Click here for additional data file
Genes (1462): GPT, PRKAA2, CD28, IL4, IL21R, TJP1, ATF6, RORC, NR1H4, CDH2, DLG5, SDS, SLC6A2, TBP, GHSR, EXOSC1, PIK3CG, SERPINE2, EIF2AK2, C1orf141, GLI1, PSAP, CEACAM6, CNR1, MUC13, S100A8, ERF, IGF1R, ETS1, IL17REL, IL36G, AIMP2, CNGA1, CDKN2A, MRTFA, LOC102724197, BCL2, GZMM, TACR2, FOXO1, LANCL1, FBXW7, SUMF2, MLH1, MORC4, DEFA5, SP140, PIK3C3, TCOF1, BMP2, CXCL17, MYLK, SLC22A5, IL6, SELL, GLB1, BTBD8, ANXA2, CCL14, ICAM3, AICDA, KCNN4, WNT1, KLKB1, ARL6IP1, XIAP, PADI4, IFNB1, TAC1, TFF3, SLC16A3, LTA, CAMP, TNFRSF11B, APC2, ACACA, TBPL1, KAT2B, SLC25A3, SLC22A4, MRGPRX1, IL36R, CRTC3, POP7, TEK, APOA1, TNFRSF1A, TNC, NR4A2, GAST, IL25, FTO, TSC22D3, EBI3, NLRP1, EGLN3, MTA2, ROCK2, GDE1, HP, MYDGF, DUSP29, HSPB3, TNFRSF12A, MS4A1, ARSF, MPZ, PPIA, IL36A, MS4A12, RIPK1, AQP9, ATN1, TRPV1, NFKB1, CCR5, GDF1, GALM, ESRRB, TLR5, ESR1, ACTRT1, ITGAE, CAMK4, TREM1, AIRE, SMOX, PMP22, AHSG, FNDC4, KIF21B, SUFU, PSPN, ANXA1, P2RX5, CPAMD8, BTNL2, CGA, SKAP2, CASP7, HAT1, FTL, ABCB1, GGTLC1, KIR2DS5, IFNA13, FCGRT, RAPSN, CCR9, CPT1A, MGAT3, ADAMTS13, CD3G, CD38, CX3CR1, APOA4, PNKD, F11R, ITGB8, SCN10A, ITGA2B, CD55, JAK1, DAP3, ARSA, AVP, HFE, SCAF1, IFT122, PGP, POU2F1, SGSM3, IL23R, VCAM1, RNASET2, HPGDS, MAPK14, HSPA2, CYP3A4, CDC42, PGGT1B, F2, NR0B1, TPMT, ACSS2, APOE, PAFAH1B1, PTPRC, MUC4, MBL2, GNAO1, CCL25, ITGA4, PRRT2, PDPN, PIR, TFF2, AMBRA1, ITGAX, HLA-DQB2, TRAF3IP2, GPRC6A, KLK1, CRYAB, OR2AG1, WIF1, KIF3B, IL32, ATXN2, TRAF2, NCF4, NPL, BRAF, ZNF133, MUC16, NCF1, SH2B1, HGFAC, TLR7, DEFB103A, HPSE, PLA2G1B, PUS10, SLC39A14, NPR3, CXCL12, IFNL2, HMGB1, SUMO2, SLC15A1, PTGER4, SOD1, CRX, HGF, TYK2, EEF1A1, ATF4, FEN1, CD86, GSTM2, DMBT1, GSTK1, PON2, CBLL2, MYD88, HSD11B1, GATD3, POSTN, CASP8, CYGB, IL26, TRAF3, DNTT, IL2RA, SERPINE1, IL17D, GTF2F1, EBNA1BP2, SYN3, SETD2, ASAH2, PBRM1, CD19, TNFRSF4, TET2, PAPPA, GRN, SGPP2, S100A9, MARCHF1, ABI2, YWHAE, COG6, MPO, PIK3CB, MDK, ALPI, KIR2DL5A, NR1I2, POLDIP2, NAMPT, DNAH5, TCF21, SLC2A5, RBM3, CCL4L1, TNFSF8, CDYL2, PRF1, ERAS, DGUOK, BPI, BMP7, PRKCA, C1GALT1C1, HLA-DQB1, SIRT1, NXPE1, CCR3, ADCY3, VWF, SLC25A19, CAT, REG1A, NR4A1, TST, HDAC4, LGR6, PTEN, TNFRSF17, KRAS, CBFA2T3, TNFSF15, ISG20, GUCY2C, ADA, OXER1, TMEFF2, SMUG1, MTOR, ADAM15, ACE, APLN, TIMP2, DBH, LPP, FN1, DUOX1, FGD2, TG, AGR2, TBC1D9, TACR1, GNAI2, CD36, IL16, NHERF1, PTPN2, SH2D1A, TAAR1, LPL, CCN4, PIK3R1, GEM, CCL17, MEP1A, CPEB4, FCGR2A, PTGDS, PF4, IL13RA2, STS, CAMK2A, CXCL11, SST, CDKN1B, TRAF6, HLA-DPB1, SLC29A2, SLC15A4, ANKRD55, LAYN, MLC1, ITLN1, PLXNA4, GSDMD, CXCL10, IL15, TCF7L2, HAMP, BMI1, PDCD6IP, PTPRH, LGALS3BP, TRIM63, CUL1, MMP1, EIF2AK3, MGMT, ELF1, MYH10, CCL15, MNAT1, PPARA, AHSA1, AGA, CCL5, MMP12, SLAIN2, DUSP16, NR5A2, LTB, PEPD, EGF, IL9, DBP, DCC, HSPB1, PPARG, SNCA, EHD1, PTAFR, TGFB2, CDKN2B, CTSG, CSF1R, SLCO2A1, CXCL5, MUC6, DHX16, MST1, MPG, EEF1AKMT2, F2RL1, OPRM1, CRH, FOSL2, ACSBG1, MLKL, JAZF1, PPM1D, IFNGR2, ALCAM, PANX1, CFTR, UCP2, TGFBR2, NPY2R, REL, CCL4L2, WAS, ITGAL, DNAI1, CCND3, PTPRU, ADCYAP1, PRKAA1, MUSK, AKAP13, GH1, GDNF, PRKN, TTC7A, CTLA4, SCGN, ZBP1, PRKAB1, CXCL8, ACAD8, CDKN1A, KIF22, PKM, CAST, AREG, IDUA, VENTX, USP25, SULT1E1, MMP7, VNN1, BIRC3, GPR183, TP73, CALR, CBR1, IREB2, EGR1, KLF6, APPBP2, AIF1, IRF8, VPS51, MEFV, MIA, BATF3, IDO1, SENP7, TOLLIP, FLAD1, PAEP, ITIH1, IFNA1, TP53, TNFRSF14, P4HB, HDAC6, NR3C1, TFF1, TLR1, C4B, IL36RN, FCER2, MINDY3, PDC, TNFSF4, UBC, STEAP4, IL10, SLC29A1, EGLN1, SLAMF8, FGFR2, MICB, CRP, SLC26A3, HAVCR2, IL12A, UBE2I, LRG1, MCAT, PERCC1, ZNF831, ICA1, RETN, CASP9, F2R, BACH2, IL17C, SLC11A2, FZD4, RNASE2, HMOX1, GSTT1, FAS, CHRNA5, TCAP, IRGM, MMP14, PSMA7, LTB4R, MT-CO1, GABPA, IRF1, SLC39A11, LILRB1, CLDN8, PSMG4, CDKAL1, LGALS2, IMPACT, NOD1, SHBG, GPR3, FST, ATG16L1, KRT1, PYCARD, CRK, NPS, CYP27B1, NLRX1, SLC16A1, NPSR1, LPXN, TFRC, TAOK1, IL1R1, HDAC3, GNA12, ARHGEF6, GPR18, ZNF300, PLAA, SLC7A5, TANK, IKBKB, ASXL1, AIM2, ALOX15, EPHB2, DPP4, ODC1, SGCG, TIRAP, ADM, MSC, SLC22A23, MUC1, BCL3, RGS14, MPRIP, GORASP1, FLG, OSMR, USE1, CHMP2B, FGL2, CARD14, TIMP3, MYC, WARS1, CXCR4, PRNP, DMRT1, AHR, PAK1, VCP, GGTLC3, HCAR2, CD59, PIM3, S100A12, INPP5D, NRIP1, COMMD1, ZNF281, SLC9A2, FOXO3, MYLK2, PROK2, CLEC7A, PHB1, GALC, PARD3, NAT1, IFNAR1, ADAM17, ACTB, CHI3L1, SGK1, TRAF5, HLA-DQA2, SNX10, ITGB3, HSPA1B, NPY, MMP13, MAP1LC3B, IFI16, HLA-DRB1, PTGES, DNMT1, CUZD1, LACC1, SLC11A1, RIT1, DOCK11, PRDX2, PDGFB, GBP1, TAC4, SLC6A19, RIPK2, NTS, MIP, CDC37, BMP1, F3, LCN2, EPCAM, EDN1, KYAT1, GLP1R, SLC2A3, PIK3CD, PLEK, TRPV4, PTK2B, PLA2G15, CSF3, CBX3, KLF13, MUC3B, G6PC3, IL22, TRIM39, HSPA14, TGFB1, MTFMT, LTA4H, KIR3DL2, SLC23A1, S1PR2, GMPS, PER2, STK24, PDZK1, CNR2, NOS1, AGT, DAB2IP, IL22RA2, MDFIC, CARMIL2, IL27, LRBA, PNPLA3, CES1, PTPN11, RETNLB, IL13, ERGIC1, GLYAT, SPMIP8, TERT, TBX21, NFE2L2, PTCH1, MT-CO2, CD209, GPR65, PIAS1, CCL20, KLK3, ATF7IP, SMAD4, KRT8, SELENOP, TNFRSF1B, HORMAD2, IL37, CUX1, SLC9A3, MYSM1, DRD2, CD40LG, CD1D, EMILIN1, ATXN2L, SHANK3, PTPN22, ELK3, MUC5AC, MMP28, VDAC1, HYAL2, MAPK1, LY96, HLA-DQA1, ST14, GCG, GJA1, MAPK8, HLA-B, FGFR1, B3GAT1, CCL4, CCL11, DECR1, SLC6A14, SELE, HSPA1A, S100A10, CLEC2D, MMP19, CD207, SLC6A9, ADIPOQ, TLR4, QRSL1, CAD, WDHD1, FOSL1, IL38, S1PR4, RSPO2, CDK9, RAC1, SCLY, KRT7, SLC52A3, ZEB2, RMI2, TGFA, PON1, HADHA, ITIH2, PSMD7, GPX2, IFNGR1, SFTPD, GUCA2A, DLD, BCL2L12, TPSD1, SNIP1, GSDMA, FLT3LG, FER, AOC1, RNF19A, HSD11B2, NFIL3, SPHK1, ITGB1, SCN11A, CALCR, PIK3CA, KIR2DS1, DUOX2, SRSF1, XBP1, RAG2, CLDN4, HLA-G, CBLIF, ERAP2, KRT20, TCF4, SLC36A1, VIPR1, ARHGEF2, TIAL1, GSTM1, CASP3, RBM45, GPER1, FBLN5, NFATC1, MALT1, MTR, PLAT, FCRL3, PHOX2B, CORT, MUL1, IGSF6, FHIT, IL6ST, IDH1, SPP1, LRPPRC, TNF, IL2RB, ING1, RNASE3, IL18RAP, ATG9A, THADA, SMAD7, ESR2, SHC1, GRID2IP, CD226, CERS2, CD160, SNX20, TFIP11, IRF5, IL17A, FGF2, PDYN, IL6R, SFRP1, WFDC2, PER3, CA2, TMBIM1, JAK2, CD6, NOX1, VIP, ARHGAP24, FCGR3B, IL19, NOS2, SEC14L2, HSPH1, ECM1, TSLP, ADORA2B, PI3, INSRR, CXCR2, IL1RN, CD274, GNE, KIR2DL5B, SLC39A8, RASSF1, CDC42SE2, PRDM1, TAL1, NLRP3, EGLN2, CARD11, CAVIN3, ZFP36, SELENOS, PLCG2, ERN1, FCGR3A, TYRP1, ZBTB24, MTX1, SMS, PGAP3, DMD, TUBD1, RAP1A, S100A1, TLR8, USP16, SLC9C1, ATG16L2, PLAU, TERF2IP, AQP5, BDKRB2, MOK, FADD, CIITA, IL10RB, MADCAM1, PHACTR2, SLC3A2, DSG2, MRGPRX4, TUFM, WBP4, CD14, RUNX3, CCR6, STX2, MAP3K8, HLA-DRA, FASN, PLG, OTOP2, TXK, MTHFR, OCLN, MMP3, CSF1, GCKR, AKT1, PSTPIP1, ZNF410, BANK1, LANCL2, IFNG, CUL2, F5, IL15RA, MAN2A1, MAGI2, REEP6, C3, STAT5B, HLA-C, NPR1, LILRB4, ADAMDEC1, TNFSF11, HIF1A, ARMH1, NGF, CCDC6, PIM1, ANGPT2, IL33, CEACAM5, CALCA, PARK7, ITPA, VCAN, NDRG4, HPS1, SFRP2, ZPBP2, IL1B, UBE2Z, CASR, CXCR3, GLI3, NKX2-3, ENTPD1, RAPH1, TBC1D24, ERBB2, CXCR6, PTGS1, DAP, MUC19, TNFRSF25, IL18R1, HNF4A, DDX3X, KLRC4-KLRK1, SATB2, MCTS1, FOXP1, FCHSD2, NTN1, RACK1, EPAS1, RO60, LONP1, C17orf67, ACP1, DNMT3B, TYROBP, DEFA6, IL31, ADIPOR1, PSG5, CCR2, DVL1, AFP, SMAD5, MUC17, SCLT1, ANKZF1, P2RX7, IL7, RIPK3, DUSP1, SAA1, PC, KIR3DS1, SCAMP3, PRTN3, LTO1, KSR1, TNIP1, REG1B, PRM3, HPS5, ROS1, FOXP3, USP15, GAPDH, SLC7A2, IPO8, FGF20, RARRES2, MICA, STATH, CABIN1, GRAP2, CTF1, SLC25A20, LYZ, IL12B, ELOVL7, S100B, GPBAR1, CD70, RSPO3, RABGEF1, CCNE1, TPH1, DNAAF3, SELP, CREM, JAK3, EGFR, ADCY7, UBE2L3, HLA-A, ITGAM, MYO9B, RABEPK, MUC12, NTRK1, SOST, CD47, IFIH1, DEFB103B, STAT3, AVIL, GPR55, SLCO6A1, ATF3, NLRP12, TNK1, NOD2, GP2, SCART1, ARRB2, MBTPS1, DEFB4A, STING1, CIT, RNF186, EPHB4, BRCA1, AGER, IL18, PRKCB, SLC6A4, PTGS2, S1PR1, SOAT1, LIF, TLR2, CDX2, IL21, TERF2, TP63, RNF183, ITGA5, PACSIN2, MMP10, PTPRZ1, HSPA1L, IL12RB1, NR1I3, CD68, AMACR, CXCL14, NT5C3A, LGALS9, TLR9, IQGAP2, NSFL1C, GPR68, IL23A, ACCS, KLRK1, EIF2A, LGALS1, PHGDH, COX5A, IL17F, GJB2, PPP1R2C, NELL1, AQP8, MIF, SEMA6D, TSPO, CCL22, CDH1, PGA5, EPHB1, OPTN, ETV5, IPMK, HSP90B1, CES2, OSM, PCBD1, FOXO4, ABCC4, EZH2, IL18BP, AFTPH, UBAC2, SAA2, CMA1, ISYNA1, COX8A, IGFBP3, STAT4, CD80, VCL, IL11, ZFP90, LMNA, NOS3, SLC28A3, CYBB, FERMT1, GZMB, NAT2, CCL2, HLA-DPA1, CSF2, VMP1, MUC2, LPAR3, SFTPA1, CELSR3, MOG, PYGO2, CLEC11A, ACSL1, HBEGF, STAT1, NCAM1, ADORA3, LRRC3C, CORIN, WDR1, TNFAIP3, DKK1, S100A4, SBNO2, GPX1, NTSR1, ULK1, TM9SF4, PILRA, PLA2G6, UBD, PROC, NDFIP1, FCGR1A, LRRK2, IMMT, ARPC2, ELANE, DENND1B, SND1, ENO1, PDCD1, KIR3DL1, MYLK3, SYT1, MCC, BSN, CCND1, PIGA, STAT6, NLRC4, BLTP1, CCDC80, HGD, SLIT2, PRX, ALPP, CFP, FFAR2, SOCS2, FCN2, GSTO1, VIM, SLC22A1, FBN2, HTRA1, USO1, ASCL2, IFNLR1, CDAN1, NEDD8, INAVA, MAGI1, TLR6, CYP2D6, IMPG2, BEST1, SLC9A1, ERBB4, ABCG2, EZR, NEK7, MAST3, HLA-DRB5, AGR3, IL4R, SETDB1, VDR, AQP6, LATS1, SOCS3, CLDN2, REXO2, IL1A, MRC1, CD101, SLC2A14, IGF1, TLR3, CHGA, BIRC2, PDIA4, PSMD4, FKBP15, FUT2, IAPP, L1CAM, FPR2, AQP3, TIGIT, TNFSF13B, IL34, CLDN1, RAB32, TRIB2, IL17B, GATA3, UNC5CL, KAT2A, FGB, EPHX2, UGT1A1, SLC25A15, HPRT1, RELA, DEFB4B, ZGPAT, ELK4, IRAK3, IL3, NOL3, CERS1, RPLP0, MUC5B, INTS11, ITGB2, PDE4A, REN, CIBAR2, PON3, NRG4, IL2, GGT1, NXF1, RTN4, LITAF, CHRNA7, IL20, TRAF1, CCK, SPMIP7, WNK1, AMZ1, CXCL16, RHBDF2, FADS2, PECAM1, IKBKG, MUC3A, CXCR1, IDH2, DUSP22, MTMR3, TNFRSF6B, MMP8, COMMD10, VEGFA, TSPAN14, VEGFC, SDC1, RNF5, CSF2RA, CD40, CARD8, TNFSF14, CTNNB1, SOCS5, COL1A1, SLC16A4, TNFRSF8, FCN1, MAML2, CCL26, TAB2, GPR4, SUMO3, CD44, CLDN15, KRT18, CPOX, ICAM1, NFKBIA, ORMDL3, KIR2DL2, CSF3R, LGALS3, HSPB2, IMPDH1, IGFBP4, BRD2, PPP1R42, IL10RA, TMEM201, GSDMB, BDNF, CRNKL1, LST1, HDAC2, PLA2G4A, HLA-DOA, UHRF1, ACKR1, TRIM21, REG4, GC, IRF6, NUDT15, KNG1, CLCN5, MLN, IL24, HSPA4, FAM171B, HSPD1, SLC52A1, MRGPRX3, FGF7, TREM2, IL5, GPR151, IL33R, OLFM4, HDAC7, GUCA2B, RPLP2, FOLH1, TIMP1, FAM20C, SPDEF, EPO, BTG1, EPHX1, DEFB1, NCF2, NDRG1, PGLYRP1, CASP1, SH2B3, CCN2, POP5, SI, CD99, AXIN1, CX3CL1, TCEA1, CD24, DCLRE1C, ALOX5, MAGT1, NOTCH1, PSMD10, TNFAIP6, GUSB, TRIM22, EOMES, BCL11B, ZMIZ1, POMC, RPSA, IRF4, CCL7, CD163, MMP2, ACHE, GPR35, NLRP6, SOD3, ERAP1, REG3A, CLOCK, MAPK3, HSP90AA1, SYK, SF3B1, KCNQ2, LRRC8D, CTTN, STAT5A, MGAT1, APC, SMAD3, ITIH3, MMP9, XDH, MUC20, SGPP1, ALB, CFB, CCDC88B, CARD9, FLNB, LEP, MAGI3, CBS, RAC2, PTPRS, IGF2
